Source: Rummagene, which extracts columns of genes from supplementary tables. Genes are given as human symbols even where the study used another organism, and not in the table's order.

Genes (22): BPI, BST2, C5AR1, CCL11, CCL24, CD24, CD33, CD4, CGAS, CLEC2D, CLEC4A, CLEC4D, CLEC6A, CTSG, DEFB129, GSDMD, GZMA, PF4, PGLYRP1, PPBP, PRG3, S100A7
Column: nihms941013.nxml--Gene
Caption: genes with sequences that diverged between C. atys and M. mulatta (Table 1 and **Extended Data Table 1**)  Amino acid divergence in proteins from C. atys identified by the immunogenomic comparison pipelineCD24AP0BEC3CDEFB129CLEC2DGZMAPGLYRP1CCL24C5AR1BST2PF4S100A7CLEC6AMB21D1BPIPRG3GSDMDCLEC4ACLEC4DPPBPCD4CTSGCD33LY96/MD2CCL11

Paper: PMC5843367
